Gene lists read by software from the paper's tables and supplementary files (Rummagene). Names were converted to human gene symbols, whatever the organism studied; row order is not kept.

Genes (16): CD19, CD24, CD27, CD38, CD86, CR2, CXCR3, CXCR4, CXCR5, FAS, IL6R, NT5E, SDC1, TFRC, TNFRSF17, TNFRSF8
Column: rmdopen-11-3-s005.docx-3-Antibody

Paper: PMC12323530
